Paper: PMC11037408
Gene lists read by software from the paper's tables and supplementary files (Rummagene). Names were converted to human gene symbols, whatever the organism studied; row order is not kept.

Column: JCMM-28-e18335-s002.pdf-3-Target_Name; JCMM-28-e18335-s002.pdf-6-Target_Name
Genes (39): GLS2 ATG5 GSS GOT1 CHAC1 BECN1 ALOX15 BRD4 ACO1 EMC2 BBC3 HAMP GCLC CDO1 GSTP1 CARS1 FTL EPRS1 GSTA1 ATP5MC3 ACSL4 CS CISD2 ELAVL1 DPP4 CP AKR1B1 CISD1 ALDH1A1 FTMT GPX4 AKR1B10 CA9 ATF4 CYBB AKR1C1 BRAF FTH1 GCLM

Column: JCMM-28-e18335-s002.pdf-4-HEPH; JCMM-28-e18335-s002.pdf-7-HEPH
Genes (41): MAP1LC3C CDC73 SLC7A11 LPCAT3 IREB2 PPARG NCOA4 RPL8 SLC3A2 KEAP1 NFE2L2 PCBP1 PRDX6 SLC39A14 KRAS NQO1 HFE SLC39A8 PCBP2 NOX1 STIM1 SAT1 NOX4 MAP1LC3A HSPB1 NRAS MAP1LC3B SAT2 PANX2 HRAS HMOX1 SLC40A1 STEAP3 NOX3 LOX HMOX2 HSF1 PTGES2 SLC1A5 PRNP SQSTM1

Column: JCMM-28-e18335-s002.pdf-5-TFR1; JCMM-28-e18335-s002.pdf-8-TFR1
Genes (6): TFR2 VDAC3 TXNRD1 USP7 VDAC2 TP53
